Gene lists read by software from the paper's tables and supplementary files (Rummagene). Names were converted to human gene symbols, whatever the organism studied; row order is not kept.

Genes (11): BLOC1S6, CEP152, CTXN2, DUT, FBN1, MYEF2, SEMA6D, SLC12A1, SLC24A5, SLC30A4, SQOR
Column: 12864_2016_3035_MOESM1_ESM.xlsx-Table_S4-Unnamed_5

Paper: PMC5016959
